Source: Rummagene, which extracts columns of genes from supplementary tables. Genes are given as human symbols even where the study used another organism, and not in the table's order.

Genes (6): BRCC3, USP16, USP21, USP22, USP3, USP7
Column: v1.xml-Table_1-Enzyme

Paper: PMC3036772
